Paper: PMC12536175
Gene lists read by software from the paper's tables and supplementary files (Rummagene). Names were converted to human gene symbols, whatever the organism studied; row order is not kept.

Column: sj-pdf-1-dos-10.1177_15593258251384827.pdf-4-GENE
Genes (7): ACTB DPM1 GAPDH HPRT1 ITFG1 MRPS5 UBC
